Paper: PMC1988851
Source: Rummagene, which extracts columns of genes from supplementary tables. Genes are given as human symbols even where the study used another organism, and not in the table's order.

Column: pgen.0030159.st001.doc-0-ENSEMBL_accession_number
Caption: (Ensembl v42, repeat masked sequences) to 166 evolutionarily conserved sites and the corresponding genes (**Table S1**)  Ath5 Target GenesGenes were classified based on their annotation. Genes speculated to function in cell cycle signaling, axon guidance, and neuron function as well as those enriched GO annotation terms (GO:0007275, development and GO:0003700, transcription factor activity) or with described expression in the retina are classified on the top of the list. In red are the genes we experimentally analyzed.(255 KB DOC)  Click here for additional data file
Genes (153): ABCG4 ADAM11 ADCY6 AHCYL1 AIFM3 ALCAM ALDOA ALG6 ALX1 APOA4 ARHGEF37 ASZ1 ATG101 ATOH7 BCL11A C3 C6orf62 CABLES1 CABLES2 CACNA1F CCDC22 CD2BP2 CEL CELSR1 CERK CISH CNTNAP1 CRYBA2 CUEDC2 CYBB CYP3A4 CYP46A1 DBX1 DLX1 DLX2 DNASE2B DRC11 ELF3 EN2 EPB41 EPHA2 FBLN7 FBN1 FCHSD2 FFAR1 FGD6 FGF6 FOSL1 FOXI1 FURIN GAD1 GADD45G GFI1 GFOD2 GJB6 GLUD1 GPHA2 GPT GSN GSTM1 HDDC3 HGFAC HOXB4 HOXD12 HSD11B2 IDH2 IGFALS INHBB IRX5 ITGA6 KCNC1 KCNK3 KDSR KIT KLF10 KLF11 KLHDC7A KLHL30 KRT8 LAMA5 LGI3 LGR6 LIM2 LIN28A LINGO1 LPL MAFG MAL MAP3K9 MAZ MCAM MID1IP1 MNT MNX1 MUS81 NAV1 NDRG1 NDRG2 NOTUM NR0B2 NUP210 OTP PAM PEX12 PHOX2B PKP3 PLEKHG2 POGZ POU4F3 PRDX2 PRKACA PRLHR PRR18 PSMA6 RAB25 RAG1 RASGRP2 RAX RBKS RNASEH2A RSU1 RTCB SAMD4A SEMA3B SFXN3 SH3RF1 SIM1 SLC16A10 SLC22A13 SLC7A4 SNX18 SPI1 SPOP SUV39H1 SYNDIG1L TAS1R1 TBX2 TEF TFG TMEM151A TMEM165 TMEM86A TMUB1 TPR TREH TSPAN7 TTN VDAC2 WNT10A WNT3A WNT6 ZBTB47 ZC3H12A
